Paper: PMC11811173
Source: Rummagene, which extracts columns of genes from supplementary tables. Genes are given as human symbols even where the study used another organism, and not in the table's order.

Column: 41467_2025_56673_MOESM1_ESM.pdf-3-Mitofusin_1
Genes (10): MT-CO1 MYC OPA1 PARL PINK1 PSMC4 PSMD11 PSMD14 STIP1 TOMM20

Column: 41467_2025_56673_MOESM3_ESM.xlsx-MitoNormalization-Gene_names
Genes (788): AARS2 AASS ABAT ABCB10 ABCB6 ABCB7 ABCB8 ABCD3 ABHD10 ABHD11 ACAA1 ACAA2 ACACA ACAD10 ACAD11 ACAD8 ACAD9 ACADM ACADS ACADSB ACADVL ACAT1 ACLY ACO2 ACOT13 ACOT7 ACOT9 ACP6 ACSF2 ACSF3 ACSL1 ACSS1 ACSS3 AFG3L2 AGK AGPAT4 AGPAT5 AHCYL1 AIFM1 AK2 AK3 AK4 AKAP1 AKR7A2 ALAS1 ALDH18A1 ALDH1B1 ALDH2 ALDH3A2 ALDH4A1 ALDH5A1 ALDH6A1 ALDH7A1 ALDH9A1 ALKBH1 ANGEL2 APEX1 APOO APOOL ARF5 ARG2 ARL2 ARMC10 ARMCX3 ATAD1 ATAD3A ATAD3B ATP5F1A ATP5F1B ATP5F1C ATP5F1D ATP5IF1 ATP5ME ATP5MG ATP5MJ ATP5MK ATP5PB ATP5PD ATP5PF ATP5PO ATPAF1 ATPAF2 AUH BAD BAK1 BAX BCAT2 BCKDHA BCKDHB BCKDK BCL2 BCL2L13 BCS1L BID BLOC1S1 BOLA1 BPHL C15orf61 C1QBP C2orf69 C8orf82 CARS2 CASP3 CASP8 CAT CBR3 CBR4 CCDC127 CCDC51 CDK5RAP1 CHCHD1 CHCHD2 CHCHD3 CHCHD4 CHCHD5 CHCHD6 CHDH CHPT1 CISD1 CLPB CLPP CLPX CLYBL CMC1 CMC2 CMC4 COA1 COA3 COA4 COA6 COA7 COASY COMT COMTD1 COQ3 COQ5 COQ6 COQ7 COQ8A COQ8B COQ9 COX15 COX17 COX18 COX19 COX20 COX4I1 COX5A COX5B COX6B1 COX6C COX7A2 COX7A2L COX7B COX7C COXFA4 CPOX CPS1 CPT1A CPT2 CRAT CROT CRYZ CS CYB5B CYB5R3 CYCS D2HGDH DAP3 DARS2 DBI DBT DCAKD DCXR DDX28 DGLUCY DHODH DHRS1 DHRS4 DHRS7B DHTKD1 DHX30 DIABLO DLAT DLD DLST DMAC2 DMAC2L DNA2 DNAJA3 DNAJC11 DNAJC19 DNM1L DTYMK DUS2 DUT EARS2 ECH1 ECHDC1 ECHS1 ECI1 ECI2 ECSIT EHHADH ELAC2 ENDOG EPHX2 ERAL1 ETFA ETFB ETFDH ETHE1 EXD2 EXOG FAHD1 FAHD2A FAM162A FARS2 FASN FASTKD1 FASTKD2 FASTKD3 FASTKD4 FASTKD5 FDPS FDX1 FDXR FECH FH FIS1 FKBP10 FKBP8 FLAD1 FOXRED1 FPGS FTH1 FUNDC2 FXN GADD45GIP1 GARS1 GATB GATC GCAT GCDH GCSH GDAP1 GFER GFM1 GFM2 GHITM GLDC GLOD4 GLRX5 GLS GLS2 GLUD1 GOLPH3 GOT2 GPD2 GPT2 GPX1 GPX4 GRHPR GRPEL1 GRPEL2 GRSF1 GSR GSTK1 GTPBP10 GTPBP3 GTPBP6 GUF1 GUK1 HADH HADHA HADHB HAGH HARS2 HCCS HDHD3 HDHD5 HEBP1 HIBADH HIBCH HIGD2A HINT1 HINT2 HINT3 HMGCL HSCB HSD17B10 HSD17B4 HSD17B8 HSDL1 HSDL2 HSPA9 HSPD1 HSPE1 HTATIP2 HTRA2 IARS2 IBA57 IDE IDH2 IDH3A IDH3B IDH3G IDI1 IMMT ISCA1 ISCA2 ISCU ISOC2 IVD KARS1 KGD4 KYAT3 L2HGDH LACTB LACTB2 LAP3 LARS2 LDHB LETM1 LETMD1 LIG3 LONP1 LRPPRC LYPLA1 LYPLAL1 LYRM2 LYRM4 LYRM7 MACROD1 MAIP1 MALSU1 MAOA MARCHF5 MARS2 MAVS MCAT MCCC1 MCCC2 MCRIP2 MCU MCUB MCUR1 MDH2 ME2 MECR METTL15 METTL17 MFF MFN1 MFN2 MGME1 MGST1 MGST3 MICU1 MICU2 MIEF1 MIPEP MIX23 MLYCD MMAB MMUT MPC1 MPC2 MPST MPV17L2 MRM1 MRM2 MRM3 MRPL1 MRPL10 MRPL11 MRPL12 MRPL13 MRPL14 MRPL15 MRPL16 MRPL17 MRPL18 MRPL19 MRPL2 MRPL20 MRPL21 MRPL22 MRPL23 MRPL24 MRPL27 MRPL28 MRPL3 MRPL30 MRPL32 MRPL34 MRPL35 MRPL37 MRPL38 MRPL39 MRPL4 MRPL40 MRPL41 MRPL43 MRPL44 MRPL46 MRPL47 MRPL48 MRPL49 MRPL50 MRPL51 MRPL52 MRPL53 MRPL55 MRPL57 MRPL58 MRPL9 MRPS10 MRPS11 MRPS12 MRPS14 MRPS15 MRPS16 MRPS17 MRPS18A MRPS18B MRPS2 MRPS21 MRPS22 MRPS23 MRPS24 MRPS25 MRPS26 MRPS27 MRPS28 MRPS30 MRPS31 MRPS33 MRPS34 MRPS35 MRPS5 MRPS6 MRPS7 MRPS9 MRRF MRS2 MSRB2 MSRB3 MT-ATP6 MT-ATP8 MT-CO2 MT-ND4 MT-ND5 MTARC1 MTARC2 MTCH1 MTCH2 MTERF3 MTERF4 MTFP1 MTFR1 MTFR1L MTFR2 MTG1 MTG2 MTHFD1L MTHFD2 MTHFS MTIF2 MTO1 MTPAP MTRF1 MTRF1L MTX1 MTX2 MTX3 MUL1 MYO19 NADK2 NARS2 NAXD NAXE NDUFA10 NDUFA11 NDUFA12 NDUFA13 NDUFA2 NDUFA5 NDUFA6 NDUFA7 NDUFA8 NDUFA9 NDUFAB1 NDUFAF1 NDUFAF2 NDUFAF3 NDUFAF4 NDUFAF5 NDUFAF7 NDUFB1 NDUFB10 NDUFB11 NDUFB2 NDUFB3 NDUFB4 NDUFB5 NDUFB6 NDUFB7 NDUFB8 NDUFB9 NDUFC2 NDUFS1 NDUFS2 NDUFS3 NDUFS4 NDUFS5 NDUFS6 NDUFS7 NDUFS8 NDUFV1 NDUFV2 NDUFV3 NFS1 NFU1 NIF3L1 NIPSNAP1 NIPSNAP2 NIT1 NIT2 NLN NLRX1 NME3 NME4 NME6 NNT NOA1 NOCT NRDC NSUN2 NSUN4 NT5DC2 NT5DC3 NTHL1 NUDT19 NUDT2 NUDT5 NUDT8 NUDT9 OAT OCIAD1 OCIAD2 OGDH OPA1 OPA3 OSBPL1A OSGEPL1 OXA1L OXCT1 OXLD1 OXNAD1 OXR1 OXSM PAICS PAM16 PANK2 PARK7 PARS2 PC PCCA PCCB PCK2 PDE12 PDF PDHA1 PDHB PDHX PDK1 PDK2 PDK3 PDP1 PDP2 PDPR PDSS2 PEX11B PGAM5 PGS1 PHB1 PHB2 PISD PITRM1 PLGRKT PLPBP PMPCA PMPCB PNPO PNPT1 POLB POLDIP2 POLG POLRMT PPA2 PPIF PPOX PPTC7 PRDX2 PRDX3 PRDX4 PRDX5 PRDX6 PREPL PRKACA PRORP PTCD1 PTCD3 PTGES2 PTGR3 PTPMT1 PTRH2 PUS1 PUSL1 PXMP2 PYCR1 PYCR2 QDPR QRSL1 QTRT1 RAB24 RARS2 RBFA RCC1L RDH13 RDH14 RECQL4 REXO2 RFK RHOT1 RHOT2 RIDA RMDN1 RMDN3 RMND1 RNASEH1 ROMO1 RPIA RPUSD3 RTN4IP1 SAMM50 SARS2 SCO1 SCO2 SCP2 SDHA SDHAF3 SDHB SDHC SDHD SDR39U1 SDSL SELENOO SFXN1 SFXN2 SFXN3 SFXN4 SHMT2 SIRT5 SLC25A1 SLC25A10 SLC25A11 SLC25A12 SLC25A13 SLC25A15 SLC25A19 SLC25A20 SLC25A21 SLC25A22 SLC25A24 SLC25A3 SLC25A32 SLC25A33 SLC25A4 SLC25A46 SLC25A5 SLC25A6 SLC30A9 SLIRP SNAP29 SND1 SOD1 SOD2 SPG7 SPHK2 SPIRE1 SPR SPRYD4 SPTLC2 SQOR SSBP1 STARD7 STOM STOML2 STX17 SUCLA2 SUCLG1 SUCLG2 SUPV3L1 SURF1 SYNJ2BP TACO1 TAMM41 TARS2 TDRKH TEFM TFAM TFB1M TFB2M THEM4 THG1L THNSL1 TIMCC TIMM10 TIMM10B TIMM13 TIMM17A TIMM17B TIMM21 TIMM22 TIMM23 TIMM29 TIMM44 TIMM50 TIMM8A TIMM8B TIMM9 TIMMDC1 TMEM11 TMEM126A TMEM186 TMEM205 TMEM65 TMEM70 TMLHE TOMM20 TOMM22 TOMM34 TOMM40 TOMM5 TOMM6 TOMM70 TOP3A TRAP1 TRIAP1 TRMT1 TRMT10C TRMT5 TRMT61B TRMU TRNT1 TSFM TST TTC19 TUFM TWNK TXNRD1 TXNRD2 UNG UQCC1 UQCC2 UQCC4 UQCR10 UQCRB UQCRC1 UQCRC2 UQCRFS1 UQCRH UQCRQ USP30 VARS2 VDAC1 VDAC2 VDAC3 VPS13D VWA8 WARS2 XPNPEP3 YARS2 YBEY YME1L1 YRDC

Column: 41467_2025_56673_MOESM3_ESM.xlsx-OXPHOS_subunits-Unnamed_1
Genes (68): ATP5F1A ATP5F1B ATP5F1C ATP5F1D ATP5IF1 ATP5ME ATP5MG ATP5MJ ATP5MK ATP5PB ATP5PD ATP5PF ATP5PO COX4I1 COX5A COX5B COX6B1 COX6C COX7A2 COX7A2L COX7B COX7C COXFA4 NDUFA10 NDUFA11 NDUFA12 NDUFA13 NDUFA2 NDUFA5 NDUFA6 NDUFA7 NDUFA8 NDUFA9 NDUFAB1 NDUFB1 NDUFB10 NDUFB11 NDUFB2 NDUFB3 NDUFB4 NDUFB5 NDUFB6 NDUFB7 NDUFB8 NDUFB9 NDUFC2 NDUFS1 NDUFS2 NDUFS3 NDUFS4 NDUFS5 NDUFS6 NDUFS7 NDUFS8 NDUFV1 NDUFV2 NDUFV3 SDHA SDHB SDHC SDHD UQCR10 UQCRB UQCRC1 UQCRC2 UQCRFS1 UQCRH UQCRQ

Column: 41467_2025_56673_MOESM4_ESM.xlsx-Data-Gene_names
Genes (1257): AARS1 AATF ABCD3 ABCE1 ABCF1 ACAA2 ACADM ACAT1 ACAT2 ACIN1 ACLY ACO2 ACOT13 ACOT7 ACTL6A ACTN1 ACTN4 ACTR3 ADAR ADD1 ADNP AGGF1 AHCY AHSA1 AIF1L AIFM1 AIMP1 AK2 AKAP8 AKAP8L AKR1B1 ALDH18A1 ALDH1B1 ALDH1L1 ALDH2 ALDH7A1 ALDOA ALDOC ALKBH5 ALYREF ANKHD1 ANKRD13A ANP32A ANXA5 ANXA7 AP2B1 AP3B1 AP3M1 AP3S1 AP3S2 API5 APRT AQR ARGLU1 ARHGDIA ARPC1A ARPC2 ARPC5 ARPC5L ASCC2 ASCC3 ATAD3A ATIC ATP1A1 ATP1B3 ATP2A2 ATP5F1A ATP5F1B ATP5IF1 ATP5MG ATP5PB ATP5PD ATP5PO ATP6V1B2 ATXN2 ATXN2L BAG2 BAG6 BANF1 BCAP31 BCAS2 BCLAF1 BICRA BLVRA BMS1 BOLA2 BPI BRIX1 BSG BTF3 BTF3L4 BUB3 C19orf47 C1QBP C1orf35 C1orf52 C8orf33 C9orf78 CAAP1 CACTIN CACYBP CAD CALML5 CALR CALU CAND1 CANX CAP1 CAPRIN1 CAPZA1 CAPZA2 CAPZB CASC3 CASP14 CBLL1 CBR1 CBX1 CBX3 CBX5 CBY1 CCAR1 CCAR2 CCDC12 CCDC124 CCDC47 CCDC86 CCDC9 CCDC97 CCNT1 CCT2 CCT3 CCT4 CCT5 CCT6A CCT7 CCT8 CD2BP2 CDC37 CDC40 CDC5L CDK1 CDK2AP1 CDK9 CDKN2A CEBPZ CELF1 CFAP20 CFL1 CFL2 CGN CHCHD3 CHD4 CHERP CHRAC1 CHTOP CIRBP CKAP4 CKB CKS1B CLASRP CLINT1 CLNS1A CLPB CLTA CLTC CNN3 COA6 COLGALT1 COPA COPB1 COPB2 COPRS COPS4 COPS6 CORO1C COX4I1 COX5A COX5B COX6B1 CPSF1 CPSF2 CPSF3 CPSF4 CPSF6 CPSF7 CPVL CREB1 CRNKL1 CRTAP CS CSDE1 CSE1L CSNK1A1 CSTA CSTB CSTF1 CSTF2 CSTF2T CSTF3 CTBP1 CTNNB1 CTNNBL1 CTPS1 CTSD CTTN CUX1 CWC15 CWC27 DARS1 DAZAP1 DBI DBN1 DCAF7 DCD DCP1A DCTN2 DCTPP1 DDB1 DDOST DDX1 DDX10 DDX17 DDX18 DDX20 DDX21 DDX23 DDX27 DDX39A DDX41 DDX42 DDX46 DDX5 DDX50 DDX54 DDX6 DEK DFFA DGCR8 DHRS2 DHX15 DHX16 DHX29 DHX30 DHX35 DHX36 DHX8 DHX9 DIABLO DIMT1 DKC1 DLD DNAJA1 DNAJA2 DNAJA3 DNAJB1 DNAJC17 DNAJC7 DNAJC8 DNM2 DNPH1 DPYSL2 DROSHA DSC1 DSG1 DSG2 DSP DSTN DYNC1H1 DYNLL1 DYNLT1 EBNA1BP2 ECH1 ECHS1 EDC3 EDC4 EDF1 EEF1B2 EEF1D EEF1G EEF2 EFTUD2 EIF1AX EIF2A EIF2S1 EIF2S2 EIF3A EIF3B EIF3D EIF3E EIF3F EIF3G EIF3H EIF3I EIF3J EIF3K EIF3L EIF3M EIF4A1 EIF4A2 EIF4A3 EIF4B EIF4E EIF4ENIF1 EIF4G1 EIF4G2 EIF4H EIF5 EIF5B EIF6 ELAVL1 ELAVL2 ELOB ELOC EMD ENAH ENO1 ENSA ENTR1 ENY2 EPB41L2 EPB41L3 EPPK1 EPRS1 ERC1 ERH ERLIN2 ESD ESS2 ETF1 ETFA ETFB EWSR1 EXOSC1 EXOSC2 EXOSC3 EXOSC4 EXOSC5 EXOSC7 EXOSC8 EZR FABP5 FAF2 FAM120A FAM50A FASN FAU FBL FDPS FIP1L1 FKBP3 FKBP4 FKBP8 FLNA FLNB FLOT1 FLOT2 FMR1 FNBP4 FRG1 FRYL FSCN1 FTSJ3 FUBP1 FUBP3 FUS FXR1 FXR2 FYTTD1 G3BP1 G3BP2 GADD45GIP1 GANAB GAPDH GAR1 GART GATAD2B GATD3 GCN1 GDI2 GEMIN4 GEMIN5 GEMIN6 GID8 GLO1 GLRX3 GMPS GNAS GNB1 GNB2 GNL2 GNL3 GPATCH1 GPATCH11 GPATCH4 GPATCH8 GPI GPKOW GPX1 GRPEL1 GRSF1 GRWD1 GSTO1 GTF2F1 GTF2I GTPBP4 H1-10 H1-2 H2AC21 H4C1 HADHA HADHB HARS1 HAT1 HDGF HDGFL2 HDLBP HELZ HEXIM1 HINT1 HMGA1 HMGB2 HNRNPA0 HNRNPA1 HNRNPA2B1 HNRNPA3 HNRNPAB HNRNPC HNRNPD HNRNPDL HNRNPF HNRNPH1 HNRNPH2 HNRNPH3 HNRNPK HNRNPL HNRNPM HNRNPR HNRNPU HNRNPUL1 HOMER1 HSD17B10 HSD17B4 HSP90AA1 HSP90AB1 HSP90B1 HSPA1A HSPA4 HSPA4L HSPA5 HSPA8 HSPA9 HSPD1 HSPE1 HSPH1 HTATSF1 HUWE1 HYOU1 IARS1 IDH3A IFT25 IGF2BP1 IGF2BP2 IGF2BP3 IK ILF2 ILF3 IMMT IMPDH2 INA IPO5 IRS4 ISOC1 ISY1 JPT1 KARS1 KCTD18 KDM1A KEAP1 KHDRBS1 KHDRBS3 KHSRP KIF5B KPNA2 KPNB1 KRI1 KRT18 KTN1 LARP1 LARP4 LARP4B LARP7 LARS1 LAS1L LDHA LDHB LENG8 LEO1 LGALS3BP LIG3 LIMA1 LIN28B LIN7C LLPH LMAN1 LMAN2 LMNA LMNB1 LMNB2 LONP1 LPIN1 LRPPRC LRRC47 LRRC59 LSM12 LSM14A LSM2 LSM3 LSM4 LSM6 LSM7 LSM8 LTA4H LTV1 LUC7L LUC7L2 LUC7L3 LUZP1 LYRM7 MACROH2A1 MACROH2A2 MAK16 MANF MAP1B MAP4 MAPRE1 MARCHF5 MARCKS MARCO MAT2A MATR3 MAX MBD3 MBNL3 MCM2 MCM3 MCM4 MCM5 MCM6 MCM7 MCRIP1 MCRIP2 MDH1 MDH2 MED10 MED11 MED15 MED17 MED18 MED20 MED21 MED23 MED24 MED25 MED26 MED27 MED28 MED29 MED30 MED31 MED4 MED8 MED9 MEPCE METAP1 MFAP1 MFN1 MFN2 MIF MKRN1 MKRN2 MLEC MND1 MOV10 MPHOSPH10 MPHOSPH6 MRE11 MRPL1 MRPL11 MRPL12 MRPL49 MRPS10 MRPS18B MRPS2 MRPS22 MRPS23 MRPS26 MRPS28 MRPS35 MRTO4 MSH6 MSI1 MTA1 MTA2 MTDH MTHFD1 MTREX MYBBP1A MYCBP MYDGF MYEF2 MYG1 MYH10 MYH9 MYL6 MYO1B MYO1C MYO1D MYO5A MYO5B MYO6 NAA10 NAA15 NACA NAF1 NAP1L1 NAP1L4 NARS1 NASP NAT10 NCBP1 NCBP2 NCBP3 NCOA5 NDRG1 NDUFA9 NDUFAB1 NDUFAF2 NDUFS1 NEFL NEXN NFYC NHP2 NIFK NKAP NKRF NLE1 NME4 NOB1 NOC2L NOC3L NONO NOP16 NOP2 NOP56 NOP58 NOSIP NPEPPS NPM1 NPM3 NSA2 NSFL1C NSRP1 NUCKS1 NUCLEOLIN NUDC NUDCD1 NUDT21 NUDT5 NUFIP2 NUP107 NUP133 NUP155 NUP43 NUP50 NUP54 NUP62 NUP88 NUP93 NUP98 NVL NXF1 OAT OLA1 OTUB1 P3H1 P4HA1 P4HA2 P4HB PA2G4 PABPC4 PABPN1 PAF1 PAICS PAK2 PARK7 PARP1 PAXBP1 PCBP1 PCBP2 PCID2 PCMT1 PCNA PCNP PDCD5 PDCD6IP PDHB PDIA3 PDIA4 PDIA6 PDLIM1 PDZD11 PEBP1 PEG10 PES1 PFAS PFDN1 PFDN2 PFDN5 PFDN6 PFKP PFN1 PGAM1 PGAM5 PGD PGK1 PGLS PGRMC1 PHAX PHB1 PHB2 PHF10 PHF5A PHGDH PHPT1 PHRF1 PIH1D1 PIN1 PIP PKM PKP2 PLEC PLOD1 PLRG1 PLS3 PMPCA PMPCB PNN PNP PNPT1 POLDIP3 POLR1A POLR1B POLR1C POLR1D POLR1G POLR1H POLR2B POLR2C POLR2E POLR2F POLR2G POLR2H POLR2L PPA1 PPAN PPHLN1 PPIA PPIB PPIE PPIF PPIG PPIH PPIL1 PPIL3 PPIL4 PPP1CA PPP1CB PPP1R12A PPP1R8 PPP1R9B PPP2R1A PPP2R2A PPWD1 PQBP1 PRC1 PRCC PRDX1 PRDX2 PRDX3 PRDX4 PRDX6 PRKCSH PRKDC PRKRA PRKRIP1 PRMT1 PRMT5 PRP4K PRPF19 PRPF3 PRPF31 PRPF38A PRPF4 PRPF40A PRPF6 PRPF8 PRPS1 PRRC2A PRRC2B PRRC2C PSAT1 PSMA1 PSMA2 PSMA3 PSMA4 PSMA5 PSMA6 PSMB1 PSMB2 PSMB3 PSMB5 PSMB6 PSMC2 PSMC3 PSMC4 PSMC5 PSMC6 PSMD1 PSMD11 PSMD13 PSMD14 PSMD2 PSMD3 PSMD4 PSMD6 PSMD8 PSME3 PSPC1 PTBP1 PTGES3 PUF60 PUM1 PUM2 PURA PURB PWP1 PYCR2 PYM1 QKI RAB11FIP5 RAB18 RAB1A RAB7A RACK1 RAD23A RAD23B RAD50 RAE1 RAI14 RALY RAN RANBP1 RANGAP1 RARS1 RBBP4 RBBP7 RBM10 RBM12B RBM14 RBM15 RBM17 RBM22 RBM25 RBM26 RBM27 RBM3 RBM4 RBM42 RBM45 RBM4B RBM5 RBM6 RBM7 RBM8A RBMS1 RBMS2 RBMX RBX1 RCC1 RCC2 RCN1 RCN2 REPS1 REXO4 RHOA RING1 RIOK1 RNF113A RNF2 RNPC3 RNPS1 RO60 RPA1 RPA2 RPL10A RPL11 RPL12 RPL13 RPL14 RPL15 RPL17 RPL18 RPL18A RPL19 RPL21 RPL22 RPL23 RPL23A RPL24 RPL27 RPL27A RPL28 RPL3 RPL30 RPL31 RPL32 RPL34 RPL35 RPL35A RPL36 RPL37A RPL38 RPL4 RPL5 RPL6 RPL7 RPL7A RPL7L1 RPL8 RPL9 RPLP2 RPN1 RPS11 RPS12 RPS13 RPS14 RPS15 RPS15A RPS16 RPS18 RPS19 RPS2 RPS20 RPS21 RPS24 RPS25 RPS27 RPS27L RPS28 RPS3 RPS3A RPS6 RPS7 RPS8 RPS9 RRP15 RRP1B RRS1 RSF1 RSL1D1 RSL24D1 RTCB RTRAF RUVBL1 RUVBL2 S100A9 SAE1 SAFB SAFB2 SAP18 SAP30BP SARS2 SART1 SART3 SBSN SCIN SCP2 SDE2 SDF4 SDHA SDHB SEC13 SEC16A SEC22B SERBP1 SERPINH1 SF1 SF3A1 SF3A2 SF3A3 SF3B1 SF3B2 SF3B3 SF3B4 SF3B5 SF3B6 SFPQ SFSWAP SFXN1 SHMT2 SKIC8 SKP1 SLC25A3 SLC25A5 SLC25A6 SLC4A1AP SLIRP SLTM SLU7 SMARCC1 SMARCC2 SMARCE1 SMC4 SMNDC1 SMU1 SND1 SNIP1 SNRNP200 SNRNP40 SNRNP70 SNRPA SNRPA1 SNRPB2 SNRPC SNRPD1 SNRPD2 SNRPD3 SNRPE SNRPF SNU13 SNW1 SOD1 SON SPTAN1 SPTBN1 SQSTM1 SRP14 SRP9 SRPK1 SRPK2 SRRM1 SRRM2 SRRT SRSF1 SRSF10 SRSF11 SRSF2 SRSF3 SRSF4 SRSF5 SRSF6 SRSF7 SRSF8 SRSF9 SSB SSBP1 SSR4 SSRP1 STAU1 STAU2 STEEP1 STIP1 STK38 STMN1 STOML2 STRAP STRBP STUB1 SUB1 SUGP1 SUGP2 SUGT1 SUPT16H SUPT5H SURF6 SVIL SYF2 SYMPK SYNCRIP TAF10 TAF11 TAF13 TAF15 TAF4 TAF5 TAF7 TAF8 TAF9 TAGLN2 TALDO1 TAOK1 TARDBP TARS1 TBCA TBL1XR1 TCERG1 TCOF1 TCP1 TDRD3 TECR TFAM TFCP2 TFIP11 TFRC THOC1 THOC2 THOC3 THOC5 THOC6 THOC7 THRAP3 TIAL1 TIMM13 TIMM8B TJP1 TJP2 TKT TLN1 TMED10 TMEM263 TMOD3 TMPO TNRC6A TNRC6B TOMM40 TOMM5 TOP3B TP53 TPI1 TPM3 TPM4 TPP2 TPR TPT1 TRA2A TRA2B TRAFD1 TRAP1 TRIM21 TRIM28 TRIOBP TRIR TRMT112 TSFM TSLIG3A TSLIG3B TSR1 TSSC4 TUBB TUFM TXLNA TXN TXNDC17 TXNDC5 TXNL4A TXNRD1 U2AF1 U2AF2 U2SURP UACA UBA1 UBA2 UBAP2L UBE2I UBE2V2 UBL4A UBTF UCHL1 UHRF1 UPF1 UPF3B UQCRB UQCRC1 UQCRC2 URI1 USP10 USP39 USP7 UTP14A VAPB VARS1 VCL VCP VDAC1 VDAC2 VDAC3 VIM VIRMA VPS35 VRK1 WBP11 WBP4 WDR1 WDR12 WDR26 WDR3 WDR33 WDR43 WDR5 WDR70 WDR75 WDR77 WDR82 WDR83 WRAP53 WTAP XAB2 XPO1 XRCC1 XRCC5 XRCC6 XRN1 XRN2 YARS1 YBX1 YBX3 YJU2 YLPM1 YTHDC1 YTHDF1 YTHDF2 YTHDF3 YWHAB YWHAE YWHAG YWHAH YWHAQ YWHAZ ZC3H11A ZC3H14 ZC3H18 ZC3H4 ZC3H7B ZC3HAV1 ZCCHC10 ZCCHC3 ZCCHC8 ZFR ZGPAT ZMAT2 ZMPSTE24 ZNF207 ZNF326 ZNF346 ZNF638 ZNF830 ZNHIT3
